Paper: PMC2736150
Source: Rummagene, which extracts columns of genes from supplementary tables. Genes are given as human symbols even where the study used another organism, and not in the table's order.

Column: v1.xml-Table_I-Chemokine_Receptor
Genes (15): CXCL1, CXCL10, CXCL11, CXCL12, CXCL13, CXCL14, CXCL16, CXCL2, CXCL3, CXCL5, CXCL6, CXCL8, CXCL9, PF4, PPBP
